Paper: PMC10150800
Gene lists read by software from the paper's tables and supplementary files (Rummagene). Names were converted to human gene symbols, whatever the organism studied; row order is not kept.

Column: nwad077_supplemental_file.docx-3-eQTAS-genes_correlated_Eastern-like_segments
Caption: regulation regions, including weakly repressed polycomb regions and quiescent/low chromatin features (P < 10−16, **Supplementay Fig. S9**)  Click here for additional data file
Genes (14): SPHK1, PKP4, CD151, UAP1L1, NEDD4, PTPRN2, LILRB2, CIAO3, GCC2, CTSW, KIR2DS4, HEXD, UTS2, MZT2A

Column: nwad077_supplemental_file.docx-3-eQTAS-genes_correlated_Western-like_segments
Caption: regulation regions, including weakly repressed polycomb regions and quiescent/low chromatin features (P < 10−16, **Supplementay Fig. S9**)  Click here for additional data file
Genes (11): RRP7A, CCDC163, AFAP1, POLR2B, LPIN1, LRRC8B, SIGLEC14, LRRC37A, PDXDC1, PGM5, GNLY
